Paper: PMC9880001
Gene lists read by software from the paper's tables and supplementary files (Rummagene). Names were converted to human gene symbols, whatever the organism studied; row order is not kept.

Column: 41467_2023_36003_MOESM7_ESM.xlsx-Sheet2-Unnamed_0
Caption: ABEs, CBEs, and ACBEs without complicated directed protein evolution. About 1000 TadA orthologs described previously**3**  Supplementary Data 3
Genes (7): CAT, F2, HP, PSMD1, RPS18, TAT, TEAD1
